Paper: PMC12488260
Gene lists read by software from the paper's tables and supplementary files (Rummagene). Names were converted to human gene symbols, whatever the organism studied; row order is not kept.

Column: BPA-35-e70023-s003.xlsx-0-gene
Genes (17): MAP1B, MT-ND4L, SAMHD1, MT-CYB, A2M, APLNR, MT-ATP6, MT-CO1, HBA2, MT-ND3, MT-ND1, MBP, MT-CO3, BCAS1, FAM107A, MT-ND5, MT-ND2

Column: BPA-35-e70023-s003.xlsx-1-gene
Genes (117): ACTB, NID1, EGFL7, SERPINA3, VIM, COL18A1, TMSB10, CALD1, CLDN11, MT2A, HSPB1, PDGFRB, COL3A1, APLNR, HSPG2, FRZB, CA2, CD63, COL1A1, EPAS1, CCN2, IFITM2, PFN1, ANXA1, SLC38A5, GNG11, APOLD1, MYH9, FSTL1, EFEMP1, TAGLN, ARPC1B, CHI3L1, ACTN1, CYB5R3, COL4A1, A2M, AQP1, FAM107A, VWF, FN1, GSN, CLDN5, CSRP2, PPP1R14A, HERPUD1, HOPX, IFITM3, MFSD2A, PLXND1, CD93, ANXA2, TPM2, CRYAB, IGFBP7, ENG, ID1, LGALS1, SLCO2B1, HIGD1B, MYL9, SLC2A1, COL1A2, SRGN, ARHGDIB, COL6A2, COXFA4L2, IGFBP3, LY6H, SERPINH1, RNASE1, C1QA, ADIRF, WWTR1, MGST1, IGFBP6, TNC, FBLN1, IGFBP4, RGS5, PECAM1, MBP, DCN, IGFBP2, NBL1, PRSS23, ITM2A, MAP1B, S100A11, ESAM, MYLK, MYL12A, TAGLN2, TPM4, ITGB1, HLA-E, SELENOP, MTURN, MT-ND2, TMSB4X, CRIP2, CP, HLA-DRA, FXYD5, IFI27, ECE1, NOTCH3, COL4A2, ACTA2, MGP, GGT5, CDC42EP4, FLNA, ABCG2, SPARCL1, TGFBR2, CD151

Column: BPA-35-e70023-s003.xlsx-2-gene
Genes (43): SNORC, CLU, BCAN, C1QL1, GPX3, SERPINE2, CHI3L2, HLA-DPA1, ITM2B, GLUL, FABP7, SPARC, GPR17, SCD5, S100B, NDRG2, TIMP4, PCSK1N, TSPAN7, SLC4A4, VCAN, SCRG1, ITM2C, CPE, AGT, APOE, PON2, PLA2G2A, ID4, ID3, CST3, SMOC1, MLC1, ENHO, PLPP3, CD74, SOX8, SIRT2, RASSF4, IGFBP7, NKAIN4, GALNT15, RHOB

Column: BPA-35-e70023-s003.xlsx-3-gene
Genes (33): SULF1, VEGFA, LDHA, MT3, CD9, TIMP1, PDPN, CD63, RARRES2, PRDX4, PCSK1N, PGK1, VGF, SPP1, HSPA5, VIM, VWA1, SDC3, MIF, IGFBP5, C1QL1, CHPF, APOD, FAM20C, LGALS3, GAP43, GADD45A, GAPDH, SERPINA3, MT1M, ARL4C, NPTX2, SERPINE2

Column: BPA-35-e70023-s003.xlsx-4-gene
Genes (11): TAGLN, HBA1, SAMHD1, MT-ND4L, PABPC1, A2M, HBA2, MGP, MT-ND2, HBB, MT-ND5

Column: BPA-35-e70023-s001.xlsx-0-gene
Genes (51): PFN1, CD99, TAGLN, CD44, TIMP1, RPL10, VIM, CD63, ANXA1, EFEMP1, AEBP1, PTGDS, CD74, SPP1, ID3, S100A11, SPARC, S100A10, HLA-B, GSN, APLNR, APOD, TUBA1A, SCD, MYL6, IFITM2, LGALS1, S100A6, FABP5, AQP4, HLA-DRA, MT2A, DBI, CHI3L1, ACTG1, B2M, CRYAB, EEF1A1, CD81, CLU, A2M, IGFBP7, ACTB, SERPINA3, EMP1, C3, HSPB1, RPLP0, IFITM3, GFAP, MGST1

Column: BPA-35-e70023-s001.xlsx-1-gene
Genes (34): PCSK1N, STMN2, CCK, MT-ND5, UCHL1, MT-CO3, VAMP2, NRGN, NEFL, TSPAN7, MT-CO2, SLC1A2, MT-ATP6, MT-ND3, CALM3, STMN4, MT-ND4L, IDS, SLC17A7, OLFM1, SNCB, CAMK2N1, MAP2, MT-ATP8, MT-ND1, SNAP25, MT-CYB, VSNL1, RTN1, GPM6A, MT-CO1, MT-ND2, SYT1, BEX1

Column: BPA-35-e70023-s001.xlsx-2-gene
Genes (27): MAP2, MT2A, MAP1A, A2M, SLC1A2, CD63, LGALS1, VIM, IGFBP7, TIMP1, B2M, PMP2, HBB, CD74, TAGLN, VGF, NRGN, CHI3L1, SPP1, S100A10, HBA2, SPARC, GFAP, S100A6, HBA1, MT-ATP8, SERPINA3
